Source: Rummagene, which extracts columns of genes from supplementary tables. Genes are given as human symbols even where the study used another organism, and not in the table's order.

Genes (49): CALB2, NSG2, CRYM, VSNL1, MEF2C, OSTN, ID2, NEUROD6, CPNE6, NRN1, THSD7A, BHLHE22, TAC3, MAP1B, SEZ6, MAPT, LMO7, SLA, LMO3, CNTNAP2, ADCY1, NECAB1, STMN2, LPL, SERPINI1, OPRD1, NHLH1, CELF4, CAV1, TBR1, OPRM1, STMN4, GUCY1A1, ADRA2A, RTN1, WNT7B, NEUROD1, SYT1, SPHKAP, PDYN, GAP43, NEUROD2, NFIB, NTS, OPRK1, RUNX1T1, PGM2L1, FEZF2, NDRG1
Column: 41380_2022_1837_MOESM3_ESM.xlsx-Table_S2-Table_S2_Canonical_marker_genes_to_classify_UMAP_clusters_0_15

Genes (49): CDK1, NHLH1, HES6, CENPF, PIMREG, NDC80, PCLAF, PRC1, CENPE, NUSAP1, HES5, KIF15, CENPW, KIFC1, CKAP2L, NCAPG, RRM2, CENPU, DLGAP5, HMGB2, DLL1, CCNB1, CDCA8, PAX6, TPX2, CCNB2, SPC25, TACC3, CDCA5, TOP2A, PTTG1, GTSE1, INSM1, FOXM1, MKI67, DMRTA2, AURKB, H4C3, PLK1, PRR11, ASPM, RGS16, KNL1, BIRC5, TUBA1B, NUF2, UBE2C, SMC4, PPP1R17
Column: 41380_2022_1837_MOESM3_ESM.xlsx-Table_S2-Unnamed_1

Genes (48): AURKB, PCLAF, MKI67, ASPM, NUSAP1, CENPF, SMC2, KIF11, CKAP2L, BIRC5, PAX6, CENPU, CDC20, TOP2A, HOPX, MYBL2, FAM107A, TUBA1B, SMC4, GTSE1, GINS2, PRC1, PTTG1, PTN, PBK, CDK1, KIF15, DMRTA2, B3GAT2, PCNA, FZD8, MCM3, PRR11, PIMREG, H4C3, FABP7, SFRP1, ID4, EMX2, SOX9, UBE2C, MCM4, LHX2, NDC80, KIFC1, COL11A1, TPX2, VIM
Column: 41380_2022_1837_MOESM3_ESM.xlsx-Table_S2-Unnamed_2

Genes (55): CHPF, SLC4A4, TAGLN2, ANXA2, NPTX2, AQP4, ZFP36L1, CDKN1A, TIMP3, SLIT2, SAT1, SLC1A2, VIM, PLTP, GPM6B, NTN1, VCAM1, ITGA6, NTRK2, ALCAM, MLC1, B2M, CRYAB, PLPP3, SULF2, SPARCL1, TTYH1, ATP1A2, CIMAP3, EGR1, NES, CRISPLD1, SPARC, CPXM2, FTL, ALDH1L1, TNC, RAB31, SCD, MT3, RSPO3, FOS, AGT, SPON1, GFAP, CLU, PMP2, PI15, BCAN, WLS, SLC1A1, FGFR3, PTGDS, EDNRB, IGFBP5
Column: 41380_2022_1837_MOESM3_ESM.xlsx-Table_S2-Unnamed_3

Genes (47): RPS6, H2AC6, TNNT1, SINHCAF, LIN28A, IGDCC3, CCND1, DLK1, PLAAT3, LDHA, CRABP2, BST2, RAB13, CRABP1, L1TD1, DDIT4, FST, TPM2, SLC2A3, TUBA1C, CDKN1C, IFITM2, POU4F1, NR6A1, PRTG, CTSC, HMGB2, QPRT, LITAF, HSPA5, MDK, TRIM71, IRX2, PRDX6, DPPA4, HMGA2, ENO1, PNP, NMU, TPM1, CLDN6, FXYD5, PODXL, RBPMS, IFITM3, FTL, OLFML3
Column: 41380_2022_1837_MOESM3_ESM.xlsx-Table_S2-Unnamed_4

Genes (52): POU2F2, PCP4, LHX8, SST, NEFM, SLC32A1, GAD2, TENM2, PGM2L1, SIX3, NSG2, NEGR1, NEFL, MAPT, ONECUT3, FGF14, GAD1, RELN, SCG5, TSHZ2, OPRK1, TENM1, DIRAS3, NXPH1, ZIC1, BEX5, NPAS4, LHX6, SYT4, SPOCK2, PBX3, OPRD1, STMN4, PCDH17, EBF1, CELF4, NNAT, NHLH2, DLX1, ZCCHC12, OPRM1, CHGB, ISL1, GAP43, RIT2, SPOCK3, DLX5, ONECUT2, RTN1, C22orf42, STMN2, SCG2
Column: 41380_2022_1837_MOESM3_ESM.xlsx-Table_S2-Unnamed_5

Genes (49): BCAS1, TF, NPAS3, APOD, BCAN, SOX9, MBP, COL20A1, ERBB3, SOX6, CD9, LHFPL3, SOX10, GPM6B, PLP1, PTCH1, EGR1, CLDN11, RGS16, PDGFRA, SULF2, PROX1, NTRK2, ENPP6, EGFR, PMP2, PCDH17, MAG, ALCAM, OLIG1, RAB31, IGFBP5, EGR2, S100B, DLL1, EYA2, NNAT, SERPINE2, OLIG2, EDNRB, SMOC1, GPR17, SEMA5A, MX1, HES6, ISG15, ASIC4, PLOD2, SCRG1
Column: 41380_2022_1837_MOESM3_ESM.xlsx-Table_S2-Unnamed_6

Genes (48): TTR, CCK, TRH, CXCL14, TPBG, SERPINF1, KRT18, CLIC6, LGI1, HTR2C, AQP1, PLS3, MSX1, FOLR1, CP, SULF1, PMCH, RSPO2, LAMB1, NPC2, SLC4A5, SPARC, HSD17B2, COLEC12, SLC13A4, IFITM3, DLK1, IGF1, TRIM67, PTGDS, RBM47, PCP4, FYB2, KRT8, KCNJ13, CLU, TRPM3, OTX2, AIFM3, IGFBP7, RSPO1, ECEL1, LMX1A, KCTD8, CLDN19, FAM89A, WLS, CA2
Column: 41380_2022_1837_MOESM3_ESM.xlsx-Table_S2-Unnamed_7

Paper: PMC10588459
